Paper: PMC11607978
Gene lists read by software from the paper's tables and supplementary files (Rummagene). Names were converted to human gene symbols, whatever the organism studied; row order is not kept.

Column: 13148_2024_1789_MOESM3_ESM.xlsx-工作表3-Table_S2_Differential_Expressed_Genes_DEG
Genes (387): NRCAM MFAP4 ELAVL2 FBXW10B SLC25A27 C4A TMEM125 COL9A2 CLDN11 BGN ENG FABP3 TDRD10 CAMK2N1 APCDD1L LRATD2 TNFRSF1B CKMT1B ASPH BMP6 H4C9 CYFIP2 ICAM5 ITGAX SOX5 DNAI4 FAM167B TMEM86A OPRL1 CPNE7 RNF144A KLRC2 PLEKHN1 DOCK8 BAIAP3 PI15 EYA1 CCDC40 TBC1D19 KCNJ2 KRABD3 TMEM201 SLC43A2 DAB2IP BATF3 EEIG1 AKR1B10 EPHX2 SAMD11 MAPK15 GALNT5 ADM ADGRB2 OSGIN1 FAM131C NDRG2 TPPP3 PALMD EGF HLA-B MAOB ST6GALNAC6 GSDMC HSPB3 RENBP PCDHB5 MKX LRRTM3 SRRM3 TRPS1 RAVER2 HOXD10 MFSD2A PTGS1 GRM8 ACVR1C SELENOP SHE HMOX1 BMP2 GBP4 RARRES2 CALB2 SYT16 KLHL30 ACP3 SPP1 CD74 MARCO AGMAT TMPRSS3 ADAMTS14 COL9A3 CSF1 LAYN SECTM1 SLC16A10 ITGB6 SV2A POSTN FBXW10 PDZD4 SPEG MDK OAS2 EBF1 PLPPR3 DTNA KRT16 SYTL2 GAS1 GPX3 MUC13 NCDN ACTR3C AK4 EPS8L3 PCDHGB6 CP CHST2 CXXC5 TRIM54 TMC3 RILP IFNLR1 IGFBP5 P3H3 CRB2 RORC IFI44L ZNF699 ZNF85 ACSS3 TXNIP LRRC32 KCNE4 SULF1 GCLM GPC2 ZNF596 SEMA4G ARRDC4 CCDC28B RAC3 TMEM80 RTN1 ZNF844 FOXO6 PNPLA4 ABCC11 MAF KRT4 PRXL2B CRYAB ABCB5 ENPEP PHLDA3 HLA-DRA DUSP9 UCN2 PLAAT4 RASSF9 UBA7 CFHR1 CFI FGFR3 SMARCD3 MLXIPL ZNF814 LARGE2 POR FMN2 NOMO3 MEF2C ARMCX3 OTULINL PRLR IGSF10 TMEM63C GRM1 HSPB6 TRIM22 HGD CA2 PLCB2 CHRM4 MAP3K5 EPHX1 PCDHGA9 CAMK4 ABCC6 MCOLN3 DSP GBP5 ST8SIA1 EPHA5 FOXP2 DNAJC12 SLC38A4 COA7 INMT QPRT EGLN3 CHSY3 GBP2 ADORA1 CRB1 ISG15 CPQ MTHFR MDGA1 KLHL21 CFAP44 SAMD5 IFI6 PRKN RHBDL1 WNT6 AGT NAALAD2 SNCAIP PPM1L SYNC CARD14 BTC SCN9A TMEM151A NOVA1 ACY3 SLC15A3 ASB5 RTP4 TRIM15 MAPK8IP2 PPARGC1A MSC CLCNKB ARHGEF16 TLR4 CCDC146 CRABP2 ANG PSMB10 MXRA8 GJA3 NPR3 ISG20 ARL9 SLPI CLYBL PRH1 PLXNC1 CACNB4 FBXO2 GOLGA6L4 IFITM1 APOL4 TCAP RAP1GAP RGS11 DEPP1 IQANK1 MAFB FOXD3 SLC44A5 SPTB CAMSAP3 ETV7 APOL3 GSTM4 LASP1NB SLCO4C1 COL3A1 SCIN WLS PF4 MGP LRRC66 LCA5L SYTL3 EPHB6 SLCO2B1 SLC16A4 SLC2A5 SPRY1 GSN VAMP8 SLC4A10 TCEA3 MYO7A TRIB1 FAM43B P2RY6 HBB PDLIM3 ZNF114 ADAMTS9 CDK18 RNF150 DEPTOR HLA-F SYT17 PLEKHA4 DUSP2 SLC47A1 CCL5 EPB41L4A TNNC1 GSTM2 LRRC8B MAML3 TSNARE1 TNFSF10 GPNMB LBH UGT1A6 CCDC102B PCDHB15 CEBPD GDF9 NPAS1 KIF6 LRRN1 MAOA TSPAN12 COCH TRIM74 SERPINA1 MUC12 GAB3 C17orf107 PAX6 NEO1 VSX1 POU2AF3 HOXA11 PIPOX HHIPL2 SCX RGN NR0B1 LURAP1 FNDC5 MYOZ2 PARM1 LMTK1 GNAL KMO LRP4 MACROD1 PIK3R3 ITGB8 PTP4A3 A2M C1orf167 DEUP1 SLC7A7 KCNJ16 ADGRL3 MAMDC2 GPLD1 GPRIN2 NPNT PADI2 SLC7A8 LRRN2 CACHD1 NELL2 KCNJ8 NMNAT1 S100A14 SLC16A9 SPON2 TMEM26 CCL2 PLEKHG5 MTFP1 CDH3 LOXL1 TNFRSF14 ADAMTS2 DLX4 NOTUM ZP3 GPR37 ASIC2 EDIL3

Column: 13148_2024_1789_MOESM3_ESM.xlsx-工作表3-Unnamed_1
Genes (336): CD34 MMP19 DMTN SLAMF7 SCD5 FGF21 CGB8 RASGRF1 TNFRSF10D ZNF22 LGI2 E2F7 PEA15 TRPM6 ANK1 UPRT PEAR1 NUDT18 AFF3 DHRS9 GDF15 RNF43 NAV2 PLCXD2 REL KAT2A CADM4 DUSP18 CD163L1 SLC45A1 NMU TFEC THBS1 CNRIP1 SLC4A8 LTF UPB1 SOWAHD FCGRT KCND3 EPHB2 INHBE COTL1 RNF152 ATP7B ARHGEF26 NTRK3 EVI2B F2RL2 PEX11G KRT81 ZNF488 GATA3 ADARB1 STK26 MYEOV CPEB4 CCDC15 TGFA PADI1 IL13RA2 CYP26B1 SPIN4 B4GALT6 KLHDC9 ENDOD1 PI3 NUP62CL GREM1 PPME1 HCK PHC1 ERVMER34-1 PIK3AP1 CCDC190 H4C15 OPHN1 FAM167A NALCN PSG8 TMEM200C SMARCA1 RAB9B DNAH2 CCL20 ACER2 KCNK6 DYSF CEP76 FGFBP1 HSD3B1 KRT34 SRPX2 CYP1A1 HPRT1 FBLN5 TCEAL1 BEX2 NLRP10 GPSM3 FGG NGFR GLUD2 LOC102724560 SLC25A14 IL20RB PXMP4 CALHM3 RADX TNIP3 SOWAHC SLC16A13 ZNF804A ELOVL2 RNF125 MYH14 CST7 TRMT2B PCLO NXT2 ZDHHC1 TNFRSF11A PABIR3 KCTD16 TMPPE MICAL2 RASGRP1 GREB1 HOXC4 PSTPIP2 PLPP4 TM4SF18 SBSN CES1 FLG U2AF1 KIAA1549L STAT4 COL8A2 BCORL1 ENPP2 C1QL1 CSPG4 ATP6V0D2 B3GNT7 GCNT1 RNF180 SNX10 LAMP3 TSPOAP1 PTPN6 AFAP1L2 SERPINB7 ALDH1A1 DISP2 GLUL ETV5 RPS6KL1 SLC25A53 RAB15 MYO7B SEMA4D CDKL5 AIFM3 CPA3 SAA1 ARG2 ZNF185 VIPR1 CCN5 SLC16A2 B4GALNT2 MAP3K15 TMEM200A CCM2L FBN2 NTF3 CCDC62 SYTL4 SYNGR3 COLEC10 PNMA2 MYO5B SPMIP4 DNER ADAMTS6 SHANK3 ERCC6L IL17D LGR5 BANK1 KRT7 NPR2 DIAPH2 VDR TLE2 CCRL2 CENPI BBS5 ITGBL1 NOS1AP DYRK4 TNS4 EMP1 RASGRP4 BRSK1 ANKRD37 MORC4 SKIDA1 ETV4 CXCL8 FOSB DUSP6 EMILIN2 DAW1 ATL1 IGSF9 NPPB SERPINB5 USP27X MARCHF4 PCSK6 SYNPO2L RFX2 MOK NFASC EML5 FLRT1 SLFN12 ALPG INHBA SUN3 FHL1 LYPD6B TGM2 SSTR2 HAPLN1 PABIR2 CDH18 ADA FHOD3 AMZ1 COXFA4L3 FRMPD4 ADAM19 WT1 MYO5C FBLN1 RNF112 SPTA1 ARHGEF9 PHLDA1 CDK15 CCBE1 ERBB3 ZNF100 RBP7 TOX EPGN SOST IGFBP3 ATG4A GNA14 STEAP1 KRT86 MMP3 C12orf56 CCDC148 AMPH DKK1 SORBS2 RAB3B SPIRE1 RTL5 CPS1 NEURL3 TAF9B IGFBP6 MLPH GRIK4 RCSD1 DLC1 GPS2 C7orf57 GPR160 CXCL1 DMBT1 PRELP VNN2 RARRES1 FGF1 LRRC75A GNG7 PRAG1 BEST3 LRRC15 PTX3 APOOL UBASH3B EFR3B FYN PAQR6 CDH13 LCP1 CXCL3 DLG3 CDK5R2 CFTR RP1 GRIN2B PLEKHA7 IL1A GAN KIF4A IRAK3 WNT5B ERO1B CHAC1 CNIH3 TLR2 STEAP2 ILDR2 AADAT SLC28A3 GPRC5A ANKRD2 HCN4 SCG2 RHEBL1 KHK MATN3 LPXN GCKR DOCK10 C2CD3 SUSD4
